Paper: PMC11156451
Gene lists read by software from the paper's tables and supplementary files (Rummagene). Names were converted to human gene symbols, whatever the organism studied; row order is not kept.

Column: AJA-26-260.nxml-Supplementary_Table_1-Gene
Genes (6): ACTA2 ACTB MYH11 PDGFRA PECAM1 VWF
